Gene lists read by software from the paper's tables and supplementary files (Rummagene). Names were converted to human gene symbols, whatever the organism studied; row order is not kept.

Genes (31): BAX CCND1 GGT1 GPX1 XPA ACTB AMD1 GCLC NFKB1 ODC1 PCNA SRM PTGS2 SAT1 OGG1 SOD1 SLC22A1 BCL2 SLC22A2 ARG2 PAOX NFE2L2 SMS BIRC5 FAS GSR CDKN1A MDM2 PPARG ERCC1 SMOX
Column: v1.xml-Table_I-Gene_symbol

Genes (13): SMO SAT1 ERCC1 OGG1 PPARG BCL2 AMD1 PCNA MDM2 BAX GGT1 FAS ARG2
Column: v1.xml-Table_II-Gene

Paper: PMC2900932
